Paper: PMC3091716
Source: Rummagene, which extracts columns of genes from supplementary tables. Genes are given as human symbols even where the study used another organism, and not in the table's order.

Column: 1471-2164-11-567-S3.XLS-overlap-result-factor1
Caption: also compared the predicted TFBSs with 14 ChIP-seq experiments (additional files 1, 2, and **3**)  Additional file 3Comparison of the predicted motif pairs with pairs of ChIP-seq experiments. This file describes the results of the comparison of the predicted motif pairs with pairs of ChIP-seq experiments  Click here for file
Genes (7): MYC, JUN, YY1, SREBF2, E2F4, NFE2, STAT1

Column: 1471-2164-11-567-S3.XLS-overlap-result-factor2
Genes (7): STAT2, E2F4, NFE2, STAT1, MYC, SREBF2, YY1

Column: 1471-2164-11-567-S2.XLS-Sheet1_-_Table_1-TF
Caption: We compared our predictions with composite element (CE) pairs in the TRANSFAC database [**2**]  Additional file 2Comparison of ChIP-seq data with predicted TFBSs of individual motifs. This file describes the results of the comparisons of the ChIP-seq data with the predicted TFBSs for individual motifs  Click here for file
Genes (7): TCF7L2, MYC, NFE2, GATA1, SREBF2, JUN, STAT1
